Source: Rummagene, which extracts columns of genes from supplementary tables. Genes are given as human symbols even where the study used another organism, and not in the table's order.

Genes (9): ALDH2, ATXN2, BRAP, CP, ERP29, HVCN1, MAPKAPK5, NAA25, TMEM116
Column: 42003_2022_3351_MOESM4_ESM.xlsx-Supplementary_Data_2-Unnamed_1
Caption: Four significant independent SNPs (r**2**)  Supplementary Data 2

Genes (10): ALDH2, ATXN2, BRAP, CP, ERP29, FNDC3A, HVCN1, MAPKAPK5, NAA25, TMEM116
Column: 42003_2022_3351_MOESM4_ESM.xlsx-Supplementary_Data_2-Unnamed_8
Caption: Four significant independent SNPs (r**2**)  Supplementary Data 2

Paper: PMC9061855
